Paper: PMC8831445 (part 1 of 2)
Gene lists read by software from the paper's tables and supplementary files (Rummagene). Names were converted to human gene symbols, whatever the organism studied; row order is not kept.

Column: cd-20-1849_supplementary_table_1_suppst1.xlsx-Transcription_Factor-Gene
Caption: Supplementary Table 1  Click here for additional data file
Genes (1429): ADNP, AHR, AHRR, AIRE, ALX1, ALX3, ALX4, AR, ARGFX, ARID1A, ARID1B, ARID2, ARID3A, ARID3B, ARID3C, ARID4A, ARID5A, ARID5B, ARNT, ARNT2, ARX, ASCL1, ASCL2, ASCL3, ASCL4, ATF1, ATF2, ATF3, ATF4, ATF5, ATF6, ATF6B, ATF7, ATOH1, ATOH7, ATOH8, BACH1, BACH2, BARHL1, BARHL2, BARX1, BARX2, BATF, BATF2, BATF3, BBX, BCL11A, BCL11B, BCL6, BCL6B, BHLHA15, BHLHA9, BHLHE22, BHLHE23, BHLHE40, BHLHE41, BMAL1, BMAL2, BNC2, BSX, CAMTA1, CAMTA2, CARHSP1, CBFB, CDC5L, CDIP1, CDK1, CDK9, CDX1, CDX2, CDX4, CEBPA, CEBPB, CEBPD, CEBPE, CEBPG, CEBPZ, CERS2, CERS3, CERS4, CERS5, CERS6, CIC, CLOCK, CREB1, CREB3, CREB3L1, CREB3L2, CREB3L3, CREB3L4, CREB5, CREBL2, CREM, CRX, CSDC2, CSDE1, CTCF, CTCFL, CUX1, CUX2, DBP, DBX1, DBX2, DDIT3, DEAF1, DLX1, DLX2, DLX3, DLX4, DLX5, DLX6, DMBX1, DMRT1, DMRT2, DMRT3, DMRTA1, DMRTA2, DMRTB1, DMRTC2, DMTF1, DNAJC1, DNAJC2, DPRX, DRGX, DUXA, E2F1, E2F2, E2F3, E2F4, E2F5, E2F6, E2F7, E2F8, E4F1, EAF2, EBF1, EBF2, EBF3, EBF4, EGR1, EGR2, EGR3, EGR4, EHF, ELF1, ELF2, ELF3, ELF4, ELF5, ELK1, ELK3, ELK4, EMX1, EMX2, EN1, EN2, EOMES, ERF, ERG, ESR1, ESR2, ESRRA, ESRRB, ESRRG, ESX1, ETS1, ETS2, ETV1, ETV2, ETV3, ETV4, ETV5, ETV6, ETV7, EVX1, EVX2, FERD3L, FEV, FEZF1, FEZF2, FIGLA, FIZ1, FLI1, FOS, FOSB, FOSL1, FOSL2, FOXA1, FOXA2, FOXA3, FOXB1, FOXB2, FOXC1, FOXC2, FOXD1, FOXD2, FOXD3, FOXD4, FOXD4L1, FOXD4L5, FOXD4L6, FOXE1, FOXE3, FOXF1, FOXF2, FOXG1, FOXH1, FOXI1, FOXI2, FOXJ1, FOXJ2, FOXJ3, FOXK1, FOXK2, FOXL1, FOXL2, FOXM1, FOXN1, FOXN2, FOXN3, FOXN4, FOXO1, FOXO3, FOXO4, FOXO6, FOXP1, FOXP2, FOXP3, FOXP4, FOXQ1, FOXR1, FOXR2, FOXS1, GABPA, GATA1, GATA2, GATA3, GATA4, GATA5, GATA6, GATAD2B, GBX1, GBX2, GCM1, GCM2, GFI1, GLI1, GLI2, GLI3, GLI4, GLIS1, GLIS2, GLIS3, GMEB1, GMEB2, GRHL1, GRHL2, GRHL3, GSC, GSC2, GSX1, GSX2, GTF3A, GZF1, HAND1, HAND2, HBP1, HDX, HELT, HES1, HES2, HES3, HES4, HES5, HES6, HES7, HESX1, HEY1, HEY2, HEYL, HHEX, HIC1, HIC2, HIF1A, HINFP, HIVEP1, HIVEP2, HIVEP3, HLF, HLX, HMBOX1, HMG20A, HMG20B, HMGB1, HMGB2, HMGB3, HMGXB3, HMGXB4, HMX1, HMX2, HMX3, HNF1A, HNF1B, HNF4A, HNF4G, HOMEZ, HOPX, HOXA1, HOXA10, HOXA11, HOXA13, HOXA2, HOXA3, HOXA4, HOXA5, HOXA6, HOXA7, HOXA9, HOXB1, HOXB13, HOXB2, HOXB3, HOXB4, HOXB5, HOXB6, HOXB7, HOXB8, HOXB9, HOXC10, HOXC11, HOXC12, HOXC13, HOXC4, HOXC5, HOXC6, HOXC8, HOXC9, HOXD1, HOXD10, HOXD11, HOXD12, HOXD13, HOXD3, HOXD4, HOXD8, HOXD9, HSF1, HSF2, HSF4, HSFX2, HSFY2, ID1, ID2, ID3, ID4, IKZF1, IKZF2, IKZF3, IKZF4, IKZF5, INSM1, INSM2, IRF1, IRF2, IRF3, IRF4, IRF5, IRF6, IRF7, IRF8, IRF9, IRX1, IRX2, IRX3, IRX4, IRX5, IRX6, ISL1, ISL2, ISX, JARID2, JDP2, JUN, JUNB, JUND, KAT7, KDM5A, KDM5B, KDM5C, KDM5D, KLF1, KLF10, KLF11, KLF12, KLF13, KLF14, KLF15, KLF16, KLF17, KLF2, KLF3, KLF4, KLF5, KLF6, KLF7, KLF8, KLF9, L3MBTL1, L3MBTL4, LBX1, LBX2, LCOR, LCORL, LEF1, LEUTX, LHX1, LHX2, LHX3, LHX4, LHX5, LHX6, LHX8, LHX9, LIN28A, LIN28B, LITAF, LMX1A, LMX1B, LYL1, MAF, MAFA, MAFB, MAFF, MAFG, MAFK, MAX, MAZ, MBD1, MBD2, MBD3, MBD4, MECOM, MECP2, MEF2A, MEF2B, MEF2C, MEF2D, MEIS1, MEIS2, MEIS3, MEOX1, MEOX2, MESP1, MESP2, MGA, MIER3, MITF, MIXL1, MLX, MLXIP, MLXIPL, MNT, MNX1, MSC, MSGN1, MSX1, MSX2, MTA1, MTA2, MTA3, MTF1, MXD1, MXD3, MXD4, MXI1, MYB, MYBL1, MYBL2, MYC, MYCL, MYCN, MYF5, MYF6, MYNN, MYOD1, MYOG, MYRF, MYSM1, MYT1, MYT1L, MZF1, NANOG, NCOR1, NCOR2, NEUROD1, NEUROD2, NEUROD4, NEUROD6, NEUROG1, NEUROG2, NEUROG3, NFAT5, NFATC1, NFATC2, NFATC3, NFATC4, NFE2, NFE2L1, NFE2L2, NFE2L3, NFIA, NFIB, NFIC, NFIL3, NFIX, NFKB1, NFKB2, NFX1, NFXL1, NFYA, NFYB, NFYC, NHLH1, NHLH2, NKX3-1, NOBOX, NOTO, NPAS1, NPAS2, NPAS3, NPAS4, NR0B1, NR0B2, NR1D1, NR1D2, NR1H2, NR1H3, NR1I2, NR1I3, NR2C1, NR2C2, NR2E1, NR2E3, NR2F1, NR2F2, NR2F6, NR3C1, NR3C2, NR4A1, NR4A2, NR4A3, NR5A1, NR5A2, NR6A1, NRF1, NRL, NSD2, OLIG1, OLIG2, OLIG3, ONECUT1, ONECUT2, ONECUT3, OSR1, OSR2, OTP, OTX1, OTX2, OVOL1, OVOL2, OVOL3, PATZ1, PAX1, PAX2, PAX3, PAX4, PAX5, PAX6, PAX7, PAX8, PAX9, PBRM1, PBX1, PBX2, PBX3, PBX4, PCNA, PDX1, PGR, PHOX2A, PHOX2B, PIAS1, PIAS2, PIAS3, PIAS4, PITX1, PITX2, PITX3, PKNOX1, PKNOX2, PLAG1, PLAGL1, PLAGL2, PMS1, POLR2A, POLR2D, POU1F1, POU2F1, POU2F2, POU2F3, POU3F1, POU3F2, POU3F3, POU3F4, POU4F1, POU4F2, POU4F3, POU5F1, POU5F1B, POU6F1, POU6F2, PPARA, PPARD, PPARG, PRDM1, PRDM12, PRDM13, PRDM14, PRDM15, PRDM16, PRDM2, PRDM4, PRDM5, PRDM6, PRDM8, PRDM9, PROP1, PROX1, PROX2, PRRX1, PRRX2, PTF1A, RARA, RARB, RARG, RAX, RAX2, RBAK, RCOR1, RCOR2, RCOR3, REL, RELA, RELB, REPIN1, RERE, REST, RFX1, RFX2, RFX3, RFX4, RFX5, RFX6, RFX7, RHOXF1, RHOXF2B, RNF138, RORA, RORB, RORC, RPA3, RPL9, RREB1, RUNX1, RUNX2, RUNX3, RXRA, RXRB, RXRG, SALL1, SALL2, SALL3, SALL4, SATB1, SATB2, SCRT1, SCRT2, SCX, SEBOX, SETDB1, SETDB2, SHOX, SHOX2, SIM1, SIX1, SIX2, SIX3, SIX4, SIX5, SIX6, SMAD1, SMAD2, SMAD3, SMAD4, SMAD5, SMAD6, SMAD7, SMAD9, SMARCE1, SNAI1, SNAI2, SNAI3, SNAPC4, SOHLH1, SOHLH2, SOX1, SOX10, SOX11, SOX12, SOX13, SOX14, SOX15, SOX17, SOX18, SOX2, SOX21, SOX3, SOX30, SOX4, SOX5, SOX6, SOX7, SOX8, SOX9, SP1, SP100, SP110, SP140, SP140L, SP2, SP3, SP4, SP5, SP6, SP7, SP8, SP9, SPDEF, SPI1, SPIB, SPIC, SPZ1, SREBF1, SREBF2, SRF, SRY, SSRP1, ST18, STAT1, STAT2, STAT3, STAT4, STAT5A, STAT5B, STAT6, SUB1, TADA2A, TADA2B, TAL1, TAL2, TBR1, TBX1, TBX10, TBX15, TBX18, TBX19, TBX2, TBX20, TBX21, TBX22, TBX3, TBX4, TBX5, TBX6, TBXT, TCF12, TCF15, TCF21, TCF23, TCF3, TCF4, TCF7, TCF7L1, TCF7L2, TEAD1, TEAD2, TEAD3, TEAD4, TEF, TERB1, TERF1, TERF2, TFAM, TFAP2A, TFAP2B, TFAP2C, TFAP2D, TFAP2E, TFAP4, TFCP2, TFCP2L1, TFDP1, TFDP2, TFDP3, TFE3, TFEB, TFEC, TGIF1, TGIF2, TGIF2LX, TGIF2LY, THAP1, THAP10, THAP11, THAP12, THAP2, THAP3, THAP4, THAP5, THAP6, THAP7, THAP8, THAP9, THRA, THRB, TLX1, TLX2, TLX3, TOX, TOX2, TOX3, TOX4, TP53, TP63, TP73, TRERF1, TRPS1, TSC22D1, TSC22D2, TSC22D3, TSC22D4, TSHZ1, TSHZ3, TTF1, TUB, TULP1, TULP2, TULP3, TULP4, TWIST1, TWIST2, UBP1, UBTF, UBTFL1, UNCX, USF1, USF2, USF3, VAX1, VAX2, VDR, VENTX, VEZF1, VSX1, VSX2, WT1, XBP1, YBX1, YBX2, YBX3, YY1, YY2, ZBED1, ZBED2, ZBED3, ZBED4, ZBTB1, ZBTB10, ZBTB11, ZBTB12, ZBTB14, ZBTB16, ZBTB17, ZBTB18, ZBTB2, ZBTB20, ZBTB21, ZBTB24, ZBTB25, ZBTB26, ZBTB3, ZBTB32, ZBTB33, ZBTB34, ZBTB35, ZBTB37, ZBTB38, ZBTB4, ZBTB40, ZBTB41, ZBTB42, ZBTB43, ZBTB44, ZBTB45, ZBTB46, ZBTB47, ZBTB48, ZBTB49, ZBTB6, ZBTB7A, ZBTB7B, ZBTB7C, ZBTB8A, ZEB1, ZEB2, ZFAT, ZFHX3, ZFHX4, ZFP1, ZFP14, ZFP2, ZFP28, ZFP3, ZFP30, ZFP36, ZFP36L1, ZFP37, ZFP41, ZFP42, ZFP57, ZFP62, ZFP64, ZFP69, ZFP69B, ZFP82, ZFP90, ZFP91, ZFP92, ZFPM1, ZFPM2, ZFX, ZFY, ZGLP1, ZHX1, ZHX2, ZHX3, ZIC1, ZIC2, ZIC3, ZIC4, ZIC5, ZIK1, ZIM2, ZIM3, ZKSCAN1, ZKSCAN2, ZKSCAN3, ZKSCAN4, ZKSCAN5, ZKSCAN7, ZKSCAN8, ZMIZ1, ZMIZ2, ZNF10, ZNF100, ZNF101, ZNF107, ZNF112, ZNF114, ZNF117, ZNF12, ZNF121, ZNF124, ZNF132, ZNF133, ZNF134, ZNF135, ZNF136, ZNF138, ZNF14, ZNF140, ZNF141, ZNF142, ZNF143, ZNF146, ZNF148, ZNF154, ZNF155, ZNF157, ZNF16, ZNF160, ZNF165, ZNF169, ZNF17, ZNF174, ZNF175, ZNF177, ZNF18, ZNF180, ZNF181, ZNF182, ZNF184, ZNF189, ZNF19, ZNF195, ZNF197, ZNF2, ZNF20, ZNF200, ZNF202, ZNF205, ZNF207, ZNF208, ZNF211, ZNF212, ZNF213, ZNF214, ZNF215, ZNF217, ZNF219, ZNF22, ZNF221, ZNF222, ZNF223, ZNF224, ZNF225, ZNF226, ZNF227, ZNF229, ZNF23, ZNF230, ZNF232, ZNF233, ZNF234, ZNF235, ZNF236, ZNF239, ZNF24, ZNF248, ZNF25, ZNF250, ZNF251, ZNF253, ZNF254, ZNF256, ZNF257, ZNF26, ZNF263, ZNF264, ZNF266, ZNF267, ZNF268, ZNF273, ZNF274, ZNF275, ZNF276, ZNF277, ZNF28, ZNF280D, ZNF281, ZNF282, ZNF283, ZNF284, ZNF285, ZNF286A, ZNF287, ZNF292, ZNF296, ZNF3, ZNF30, ZNF300, ZNF302, ZNF304, ZNF311, ZNF317, ZNF318, ZNF319, ZNF32, ZNF320, ZNF322, ZNF324, ZNF324B, ZNF329, ZNF331, ZNF333, ZNF334, ZNF335, ZNF337, ZNF33A, ZNF33B, ZNF34, ZNF341, ZNF343, ZNF345, ZNF347, ZNF35, ZNF354A, ZNF354B, ZNF354C, ZNF358, ZNF362, ZNF366, ZNF367, ZNF37A, ZNF382, ZNF383, ZNF384, ZNF391, ZNF394, ZNF396, ZNF397, ZNF398, ZNF407, ZNF408, ZNF41, ZNF410, ZNF414, ZNF415, ZNF416, ZNF417, ZNF418, ZNF419, ZNF420, ZNF423, ZNF425, ZNF426, ZNF429, ZNF43, ZNF430, ZNF431, ZNF432, ZNF433, ZNF436, ZNF439, ZNF44, ZNF440, ZNF441, ZNF442, ZNF443, ZNF444, ZNF445, ZNF446, ZNF449, ZNF45, ZNF454, ZNF460, ZNF461, ZNF467, ZNF468, ZNF470, ZNF471, ZNF473, ZNF479, ZNF48, ZNF480, ZNF483, ZNF484, ZNF485, ZNF486, ZNF490, ZNF491, ZNF492, ZNF493, ZNF496, ZNF497, ZNF500, ZNF501, ZNF502, ZNF503, ZNF506, ZNF507, ZNF510, ZNF512B, ZNF513, ZNF514, ZNF516, ZNF517, ZNF519, ZNF521, ZNF524, ZNF526, ZNF527, ZNF528, ZNF529, ZNF530, ZNF532, ZNF534, ZNF536, ZNF540, ZNF541, ZNF543, ZNF544, ZNF546, ZNF547, ZNF548, ZNF549, ZNF550, ZNF551, ZNF552, ZNF554, ZNF555, ZNF556, ZNF557, ZNF558, ZNF559, ZNF560, ZNF561, ZNF562, ZNF563, ZNF564, ZNF565, ZNF566, ZNF567, ZNF568, ZNF569, ZNF57, ZNF570, ZNF571, ZNF572, ZNF573, ZNF574, ZNF575, ZNF576, ZNF577, ZNF579, ZNF580, ZNF581, ZNF582, ZNF583, ZNF584, ZNF585A, ZNF585B, ZNF586, ZNF587, ZNF589, ZNF592, ZNF593, ZNF594, ZNF596, ZNF597, ZNF599, ZNF600, ZNF606, ZNF607, ZNF610, ZNF611, ZNF613, ZNF614, ZNF615, ZNF616, ZNF619, ZNF620, ZNF621, ZNF623, ZNF624, ZNF625, ZNF626, ZNF627, ZNF628, ZNF629, ZNF630, ZNF639, ZNF641, ZNF646, ZNF648, ZNF649, ZNF652, ZNF653, ZNF655, ZNF658, ZNF660, ZNF662, ZNF664, ZNF665, ZNF667, ZNF668, ZNF669, ZNF670, ZNF671, ZNF672, ZNF674, ZNF675, ZNF676, ZNF677, ZNF678, ZNF679, ZNF680, ZNF681, ZNF682, ZNF683, ZNF684, ZNF687, ZNF688, ZNF689, ZNF691, ZNF692, ZNF695, ZNF696, ZNF697, ZNF699, ZNF7, ZNF70, ZNF700, ZNF701, ZNF703, ZNF705A, ZNF705D, ZNF705G, ZNF706, ZNF707, ZNF708, ZNF709, ZNF71, ZNF710, ZNF711, ZNF713, ZNF714, ZNF716, ZNF717, ZNF726, ZNF732, ZNF736, ZNF737, ZNF74, ZNF740, ZNF746, ZNF749, ZNF75A, ZNF75D, ZNF76, ZNF763, ZNF764, ZNF765, ZNF766, ZNF768, ZNF77, ZNF770, ZNF771, ZNF772, ZNF773, ZNF774, ZNF775, ZNF776, ZNF777, ZNF778, ZNF780A, ZNF780B, ZNF782, ZNF783, ZNF784, ZNF785, ZNF786, ZNF787, ZNF789, ZNF79, ZNF790, ZNF791, ZNF792, ZNF793, ZNF799, ZNF8, ZNF80, ZNF800, ZNF805, ZNF808, ZNF81, ZNF813, ZNF814, ZNF816, ZNF821, ZNF823, ZNF827, ZNF83, ZNF831, ZNF836, ZNF837, ZNF84, ZNF841, ZNF844, ZNF845, ZNF846, ZNF85, ZNF852, ZNF860, ZNF865, ZNF875, ZNF878, ZNF879, ZNF880, ZNF90, ZNF91, ZNF92, ZNF93, ZNF98, ZNF99, ZPR1, ZSCAN1, ZSCAN10, ZSCAN12, ZSCAN16, ZSCAN2, ZSCAN20, ZSCAN21, ZSCAN22, ZSCAN23, ZSCAN25, ZSCAN26, ZSCAN29, ZSCAN30, ZSCAN31, ZSCAN32, ZSCAN4, ZSCAN5A, ZSCAN5B, ZSCAN9, ZXDA, ZXDB, ZXDC, ZZZ3

Column: cd-20-1849_supplementary_table_1_suppst1.xlsx-Chromotin_Regulator-Gene
Caption: Supplementary Table 1  Click here for additional data file
Genes (539): ABTB1, ABTB2, ABTB3, ACAT1, AIRE, AKAP1, ALG13, ANKFY1, ARID4A, ARID4B, ASH1L, ATAD2, ATAD2B, ATAT1, ATF2, ATRX, BACC1, BACH1, BACH2, BAHCC1, BAHD1, BAZ1A, BAZ1B, BAZ2A, BAZ2B, BCL6, BCL6B, BDP1, BPTF, BRD1, BRD2, BRD3, BRD4, BRD8, BRD9, BRDT, BRPF1, BRPF3, BRWD1, BRWD3, BTBD1, BTBD17, BTBD18, BTBD19, BTBD2, BTBD3, BTBD6, BTBD7, BTBD8, BTBD9, CARM1, CBX1, CBX2, CBX3, CBX4, CBX5, CBX6, CBX7, CBX8, CCIN, CDC5L, CDK1, CDK9, CDY2A, CDYL, CDYL2, CECR2, CHD1, CHD1L, CHD2, CHD3, CHD4, CHD5, CHD6, CHD7, CHD8, CHD9, CLOCK, CRAMP1, CREBBP, CXXC1, CXXC4, CXXC5, DIDO1, DMAP1, DMTF1, DNAJC1, DNAJC2, DNMT1, DNMT3A, DNMT3B, DOT1L, DPF1, DPF2, DPF3, EHMT1, EHMT2, ELP3, ENC1, EP300, EP400, ERCC6, EZH1, EZH2, FBXL19, FMR1, FXR1, FXR2, G2E3, GAN, GDAP2, GLYR1, GMCL1, GON4L, GTF3C4, GZF1, HAT1, HDAC1, HDAC10, HDAC11, HDAC2, HDAC3, HDAC4, HDAC5, HDAC6, HDAC7, HDAC8, HDAC9, HDGF, HDGFL1, HELLS, HIC1, HIC2, HIF1AN, HLTF, HR, HSPBAP1, IBTK, ING1, ING2, ING3, ING4, ING5, INO80, INTS12, IVNS1ABP, JADE1, JADE2, JADE3, JARID2, JMJD1C, JMJD4, JMJD6, JMJD7, JMJD8, KAT2A, KAT2B, KAT5, KAT6A, KAT6B, KAT7, KAT8, KBTBD11, KBTBD12, KBTBD13, KBTBD2, KBTBD3, KBTBD4, KBTBD6, KBTBD7, KBTBD8, KCNA1, KCNA10, KCNA2, KCNA3, KCNA4, KCNA5, KCNA6, KCNB1, KCNB2, KCNC1, KCNC2, KCNC3, KCNC4, KCND1, KCND2, KCND3, KCNG1, KCNG2, KCNG3, KCNG4, KCNRG, KCNS1, KCNS2, KCNS3, KCNV1, KCNV2, KCTD1, KCTD10, KCTD11, KCTD12, KCTD13, KCTD14, KCTD15, KCTD16, KCTD17, KCTD18, KCTD19, KCTD2, KCTD21, KCTD3, KCTD4, KCTD5, KCTD6, KCTD7, KCTD8, KCTD9, KDM1A, KDM1B, KDM2A, KDM2B, KDM3A, KDM3B, KDM4A, KDM4B, KDM4C, KDM4D, KDM5A, KDM5B, KDM5C, KDM5D, KDM6A, KDM6B, KDM7A, KDM8, KEAP1, KLHL1, KLHL10, KLHL11, KLHL12, KLHL13, KLHL14, KLHL15, KLHL17, KLHL18, KLHL2, KLHL20, KLHL21, KLHL22, KLHL23, KLHL24, KLHL25, KLHL26, KLHL27, KLHL28, KLHL29, KLHL3, KLHL30, KLHL31, KLHL32, KLHL34, KLHL35, KLHL36, KLHL38, KLHL4, KLHL40, KLHL41, KLHL5, KLHL6, KLHL7, KLHL8, KLHL9, KMT2A, KMT2B, KMT2C, KMT2D, KMT2E, KMT5A, KMT5B, KMT5C, L3MBTL1, L3MBTL2, L3MBTL3, L3MBTL4, LBR, LZTR1, MACROD1, MACROH2A1, MACROH2A2, MBD1, MBD2, MBD3, MBD4, MBD5, MBTD1, MECP2, MIDEAS, MIER1, MIER2, MIER3, MIS18BP1, MLLT1, MLLT10, MLLT3, MLLT6, MORC1, MORC2, MORC3, MORC4, MORF4L1, MPHOSPH8, MSH6, MSL3, MTA1, MTA2, MTA3, MTF2, MYB, MYBL1, MYBL2, MYNN, MYPOP, MYSM1, NACC1, NACC2, NAT10, NCOA1, NCOA2, NCOA3, NCOR1, NCOR2, NSD1, NSD2, NSD3, OARD1, ORC1, PADI4, PARP14, PARP15, PARP9, PATZ1, PBRM1, PCNA, PHF1, PHF10, PHF11, PHF12, PHF13, PHF14, PHF19, PHF2, PHF20, PHF20L1, PHF21A, PHF21B, PHF23, PHF3, PHF6, PHF7, PHF8, PHRF1, POLR2A, POLR2D, PRDM2, PRDM8, PRDM9, PRMT1, PRMT2, PRMT3, PRMT5, PRMT6, PRMT7, PRMT8, PRMT9, PSIP1, PWWP2A, PWWP2B, PYGO1, PYGO2, RAD54L, RAD54L2, RAI1, RCBTB1, RCBTB2, RCOR1, RCOR2, RCOR3, RERE, RHOBTB1, RHOBTB2, RHOBTB3, RIOX1, RIOX2, RNF17, RPA3, RPL23A, RPL9, RSF1, SCMH1, SCML2, SETD1A, SETD1B, SETD2, SETD4, SETD5, SETD6, SETD7, SETDB1, SETDB2, SETMAR, SFMBT1, SFMBT2, SHKBP1, SHPRH, SIRT1, SIRT2, SIRT3, SIRT4, SIRT5, SIRT6, SIRT7, SLX4, SMARCA1, SMARCA2, SMARCA4, SMARCA5, SMARCAD1, SMARCAL1, SMARCC1, SMARCC2, SMN1, SMNDC1, SMYD1, SMYD2, SMYD3, SMYD4, SMYD5, SNAPC4, SND1, SP100, SP110, SP140, SP140L, SPIN1, SPIN2A, SPIN2B, SPIN3, SPIN4, SPOP, SPOPL, STK31, SUV39H1, SUV39H2, TADA2A, TADA2B, TAF1, TAF3, TCF19, TCF20, TDRD1, TDRD10, TDRD12, TDRD15, TDRD3, TDRD5, TDRD6, TDRD7, TDRD9, TDRKH, TERB1, TERF1, TERF2, TET1, TET2, TET3, TNFAIP1, TNRC18, TRERF1, TRIM24, TRIM28, TRIM33, TRIM66, TSNARE1, TTF1, TTF2, UBR7, UHRF2, UTY, YEATS2, YEATS4, ZBTB1, ZBTB10, ZBTB11, ZBTB12, ZBTB14, ZBTB16, ZBTB17, ZBTB18, ZBTB2, ZBTB20, ZBTB21, ZBTB22, ZBTB24, ZBTB25, ZBTB26, ZBTB3, ZBTB32, ZBTB33, ZBTB34, ZBTB35, ZBTB37, ZBTB38, ZBTB39, ZBTB4, ZBTB40, ZBTB41, ZBTB42, ZBTB43, ZBTB44, ZBTB45, ZBTB46, ZBTB47, ZBTB48, ZBTB49, ZBTB5, ZBTB6, ZBTB7A, ZBTB7B, ZBTB7C, ZBTB8A, ZBTB8B, ZBTB9, ZCWPW1, ZCWPW2, ZMYND11, ZMYND8, ZNF541, ZSCAN20, ZZZ3

Column: cd-20-1849_supplementary_table_1_suppst1.xlsx-Solute_Carrier-Gene
Caption: Supplementary Table 1  Click here for additional data file
Genes (396): CDK1, CDK9, FLVCR1, FLVCR2, KAT5, MTCH1, MTCH2, PCNA, POLR2A, RHAG, RHBG, RHCG, RPA3, RPL23A, RPL9, SLC10A1, SLC10A2, SLC10A3, SLC10A4, SLC10A5, SLC10A6, SLC10A7, SLC11A1, SLC11A2, SLC12A1, SLC12A2, SLC12A3, SLC12A4, SLC12A5, SLC12A6, SLC12A7, SLC12A8, SLC12A9, SLC13A1, SLC13A2, SLC13A3, SLC13A4, SLC13A5, SLC14A1, SLC14A2, SLC15A1, SLC15A2, SLC15A3, SLC15A4, SLC15A5, SLC16A1, SLC16A10, SLC16A11, SLC16A12, SLC16A13, SLC16A14, SLC16A2, SLC16A3, SLC16A4, SLC16A5, SLC16A6, SLC16A7, SLC16A8, SLC16A9, SLC17A1, SLC17A2, SLC17A3, SLC17A4, SLC17A5, SLC17A6, SLC17A7, SLC17A8, SLC17A9, SLC18A1, SLC18A2, SLC18A3, SLC18B1, SLC19A1, SLC19A2, SLC19A3, SLC1A1, SLC1A2, SLC1A3, SLC1A4, SLC1A5, SLC1A6, SLC1A7, SLC20A1, SLC20A2, SLC22A1, SLC22A10, SLC22A11, SLC22A12, SLC22A13, SLC22A14, SLC22A15, SLC22A16, SLC22A17, SLC22A2, SLC22A23, SLC22A24, SLC22A25, SLC22A3, SLC22A31, SLC22A4, SLC22A5, SLC22A6, SLC22A7, SLC22A8, SLC22A9, SLC23A1, SLC23A2, SLC23A3, SLC24A1, SLC24A2, SLC24A3, SLC24A4, SLC24A5, SLC25A1, SLC25A10, SLC25A11, SLC25A12, SLC25A13, SLC25A14, SLC25A15, SLC25A16, SLC25A17, SLC25A18, SLC25A19, SLC25A2, SLC25A20, SLC25A21, SLC25A22, SLC25A23, SLC25A24, SLC25A25, SLC25A26, SLC25A27, SLC25A28, SLC25A29, SLC25A3, SLC25A30, SLC25A31, SLC25A32, SLC25A33, SLC25A34, SLC25A35, SLC25A36, SLC25A37, SLC25A38, SLC25A39, SLC25A4, SLC25A40, SLC25A41, SLC25A42, SLC25A43, SLC25A44, SLC25A45, SLC25A46, SLC25A47, SLC25A48, SLC25A5, SLC25A51, SLC25A52, SLC25A53, SLC25A6, SLC26A1, SLC26A11, SLC26A2, SLC26A3, SLC26A4, SLC26A5, SLC26A6, SLC26A7, SLC26A8, SLC26A9, SLC27A1, SLC27A2, SLC27A3, SLC27A4, SLC27A5, SLC27A6, SLC28A1, SLC28A2, SLC28A3, SLC29A1, SLC29A2, SLC29A3, SLC29A4, SLC2A1, SLC2A10, SLC2A11, SLC2A12, SLC2A13, SLC2A14, SLC2A2, SLC2A3, SLC2A4, SLC2A5, SLC2A6, SLC2A7, SLC2A8, SLC2A9, SLC30A1, SLC30A10, SLC30A2, SLC30A3, SLC30A4, SLC30A5, SLC30A6, SLC30A7, SLC30A8, SLC30A9, SLC31A1, SLC31A2, SLC32A1, SLC33A1, SLC34A1, SLC34A2, SLC34A3, SLC35A1, SLC35A2, SLC35A3, SLC35A4, SLC35A5, SLC35B1, SLC35B2, SLC35B3, SLC35B4, SLC35C1, SLC35D1, SLC35D2, SLC35D3, SLC35E1, SLC35E2B, SLC35E3, SLC35E4, SLC35F1, SLC35F2, SLC35F3, SLC35F4, SLC35F5, SLC35G1, SLC35G2, SLC35G3, SLC35G4, SLC35G5, SLC35G6, SLC35H1, SLC36A1, SLC36A2, SLC36A3, SLC36A4, SLC37A1, SLC37A2, SLC37A3, SLC37A4, SLC38A1, SLC38A10, SLC38A11, SLC38A2, SLC38A3, SLC38A4, SLC38A5, SLC38A6, SLC38A7, SLC38A8, SLC38A9, SLC39A1, SLC39A10, SLC39A11, SLC39A12, SLC39A13, SLC39A14, SLC39A2, SLC39A3, SLC39A4, SLC39A5, SLC39A6, SLC39A7, SLC39A8, SLC39A9, SLC3A1, SLC3A2, SLC40A1, SLC41A1, SLC41A2, SLC41A3, SLC43A1, SLC43A2, SLC43A3, SLC44A1, SLC44A2, SLC44A3, SLC44A4, SLC44A5, SLC45A1, SLC45A2, SLC45A3, SLC45A4, SLC46A1, SLC46A2, SLC46A3, SLC47A1, SLC47A2, SLC48A1, SLC49A3, SLC49A4, SLC4A1, SLC4A10, SLC4A11, SLC4A2, SLC4A3, SLC4A4, SLC4A5, SLC4A7, SLC4A8, SLC4A9, SLC50A1, SLC51A, SLC51B, SLC52A1, SLC52A2, SLC52A3, SLC5A1, SLC5A10, SLC5A11, SLC5A12, SLC5A2, SLC5A3, SLC5A4, SLC5A5, SLC5A6, SLC5A7, SLC5A8, SLC5A9, SLC67A1, SLC6A1, SLC6A11, SLC6A12, SLC6A13, SLC6A14, SLC6A15, SLC6A16, SLC6A17, SLC6A18, SLC6A19, SLC6A2, SLC6A20, SLC6A3, SLC6A4, SLC6A5, SLC6A6, SLC6A7, SLC6A8, SLC6A9, SLC7A1, SLC7A10, SLC7A11, SLC7A13, SLC7A14, SLC7A2, SLC7A3, SLC7A4, SLC7A5, SLC7A6, SLC7A7, SLC7A8, SLC7A9, SLC8A1, SLC8A2, SLC8A3, SLC8B1, SLC9A1, SLC9A2, SLC9A3, SLC9A4, SLC9A5, SLC9A6, SLC9A7, SLC9A8, SLC9A9, SLC9B1, SLC9B2, SLC9C1, SLC9C2, SLCO1A2, SLCO1B1, SLCO1B3, SLCO1C1, SLCO2A1, SLCO2B1, SLCO3A1, SLCO4A1, SLCO4C1, SLCO5A1, SLCO6A1, TTF2, UCP1, UCP2, UCP3

Column: cd-20-1849_supplementary_table_1_suppst1.xlsx-GPCR-Gene
Caption: Supplementary Table 1  Click here for additional data file
Genes (775): ACKR1, ACKR2, ACKR3, ACKR4, ACKR5, ADCYAP1R1, ADGRA1, ADGRA2, ADGRA3, ADGRB1, ADGRB2, ADGRB3, ADGRD1, ADGRE1, ADGRE2, ADGRE3, ADGRE5, ADGRF1, ADGRF3, ADGRF4, ADGRF5, ADGRG1, ADGRG2, ADGRG3, ADGRG4, ADGRG5, ADGRG6, ADGRG7, ADGRL1, ADGRL2, ADGRL3, ADGRL4, ADGRV1, ADORA1, ADORA2A, ADORA2B, ADORA3, ADRA1A, ADRA1B, ADRA1D, ADRA2A, ADRA2B, ADRA2C, ADRB1, ADRB2, ADRB3, AGTR1, AGTR2, APLNR, AVPR1A, AVPR1B, AVPR2, BDKRB1, BDKRB2, BRS3, C3AR1, C5AR1, C5AR2, CALCR, CALCRL, CASR, CCKAR, CCKBR, CCR1, CCR10, CCR2, CCR3, CCR4, CCR5, CCR6, CCR7, CCR8, CCR9, CCRL2, CDK1, CDK9, CELSR1, CELSR2, CELSR3, CHRM1, CHRM2, CHRM3, CHRM4, CHRM5, CMKLR1, CMKLR2, CNR1, CNR2, CRHR1, CRHR2, CX3CR1, CXCR1, CXCR2, CXCR3, CXCR4, CXCR5, CXCR6, CYSLTR1, CYSLTR2, DRD1, DRD2, DRD3, DRD4, DRD5, EDNRA, EDNRB, F2R, F2RL1, F2RL2, F2RL3, FFAR1, FFAR2, FFAR3, FFAR4, FPR1, FPR2, FPR3, FSHR, FZD1, FZD10, FZD2, FZD3, FZD4, FZD5, FZD6, FZD7, FZD8, FZD9, GABBR1, GABBR2, GALR1, GALR2, GALR3, GCGR, GHRHR, GHSR, GIPR, GLP1R, GLP2R, GNRHR, GPBAR1, GPER1, GPR101, GPR107, GPR108, GPR119, GPR12, GPR132, GPR135, GPR137, GPR139, GPR141, GPR142, GPR143, GPR146, GPR148, GPR149, GPR15, GPR150, GPR151, GPR152, GPR153, GPR156, GPR157, GPR158, GPR160, GPR161, GPR162, GPR17, GPR171, GPR173, GPR174, GPR176, GPR179, GPR18, GPR183, GPR19, GPR20, GPR21, GPR22, GPR25, GPR26, GPR27, GPR3, GPR31, GPR32, GPR33, GPR34, GPR35, GPR37, GPR37L1, GPR39, GPR4, GPR45, GPR50, GPR52, GPR55, GPR6, GPR61, GPR62, GPR63, GPR65, GPR68, GPR75, GPR78, GPR82, GPR83, GPR84, GPR85, GPR87, GPR88, GPRC5A, GPRC5B, GPRC5C, GPRC5D, GPRC6A, GRM1, GRM2, GRM3, GRM4, GRM5, GRM6, GRM7, GRM8, GRPR, HCAR1, HCAR2, HCAR3, HCRTR1, HCRTR2, HRH1, HRH2, HRH3, HRH4, HTR1A, HTR1B, HTR1D, HTR1E, HTR1F, HTR2A, HTR2B, HTR2C, HTR4, HTR5A, HTR6, HTR7, KAT5, KISS1R, LGR4, LGR5, LGR6, LHCGR, LPAR1, LPAR2, LPAR3, LPAR4, LPAR5, LPAR6, LTB4R, LTB4R2, MAS1, MAS1L, MC1R, MC2R, MC3R, MC4R, MC5R, MCHR1, MCHR2, MLNR, MRGPRD, MRGPRE, MRGPRF, MRGPRG, MRGPRX1, MRGPRX2, MRGPRX3, MRGPRX4, MTNR1A, MTNR1B, NMBR, NMUR1, NMUR2, NPBWR1, NPBWR2, NPFFR1, NPFFR2, NPSR1, NPY1R, NPY2R, NPY4R, NPY5R, NTSR1, NTSR2, OPN1LW, OPN1MW, OPN1SW, OPN3, OPN4, OPN5, OPRD1, OPRK1, OPRL1, OPRM1, OR10A2, OR10A3, OR10A4, OR10A5, OR10A6, OR10A7, OR10AD1, OR10AG1, OR10C1, OR10G2, OR10G3, OR10G4, OR10G7, OR10G8, OR10G9, OR10H1, OR10H2, OR10H3, OR10H4, OR10H5, OR10J1, OR10J5, OR10K1, OR10K2, OR10P1, OR10Q1, OR10R2, OR10S1, OR10T2, OR10V1, OR10W1, OR10X1, OR10Z1, OR11A1, OR11G2, OR11H1, OR11H12, OR11H2, OR11H4, OR11H6, OR11L1, OR12D2, OR12D3, OR13A1, OR13C2, OR13C3, OR13C4, OR13C5, OR13C8, OR13C9, OR13D1, OR13F1, OR13G1, OR13H1, OR13J1, OR14A16, OR14C36, OR14I1, OR14J1, OR1A1, OR1A2, OR1B1, OR1C1, OR1D2, OR1D5, OR1E1, OR1E2, OR1F1, OR1G1, OR1I1, OR1J1, OR1J2, OR1J4, OR1K1, OR1L1, OR1L3, OR1L4, OR1L6, OR1L8, OR1M1, OR1N1, OR1N2, OR1Q1, OR1S1, OR1S2, OR2A1, OR2A12, OR2A14, OR2A2, OR2A25, OR2A4, OR2A42, OR2A5, OR2A7, OR2AE1, OR2AG1, OR2AG2, OR2AK2, OR2AP1, OR2AT4, OR2B11, OR2B2, OR2B3, OR2B6, OR2C1, OR2C3, OR2D2, OR2D3, OR2F1, OR2F2, OR2G2, OR2G3, OR2G6, OR2H1, OR2H2, OR2J2, OR2J3, OR2K2, OR2L13, OR2L2, OR2L3, OR2L5, OR2L8, OR2M2, OR2M3, OR2M4, OR2M5, OR2M7, OR2S2, OR2T1, OR2T10, OR2T11, OR2T12, OR2T2, OR2T27, OR2T29, OR2T3, OR2T33, OR2T34, OR2T35, OR2T4, OR2T5, OR2T6, OR2T8, OR2V1, OR2V2, OR2W1, OR2W3, OR2Y1, OR2Z1, OR3A1, OR3A2, OR3A3, OR4A15, OR4A16, OR4A47, OR4A5, OR4B1, OR4C11, OR4C12, OR4C13, OR4C15, OR4C16, OR4C3, OR4C45, OR4C46, OR4C6, OR4D1, OR4D10, OR4D11, OR4D2, OR4D5, OR4D6, OR4D9, OR4E1, OR4E2, OR4F15, OR4F17, OR4F5, OR4F6, OR4K1, OR4K13, OR4K14, OR4K15, OR4K17, OR4K2, OR4K5, OR4L1, OR4M1, OR4M2, OR4N2, OR4N4, OR4N5, OR4P4, OR4Q3, OR4S1, OR4S2, OR4X1, OR4X2, OR51A2, OR51A4, OR51A7, OR51B2, OR51B4, OR51B5, OR51B6, OR51D1, OR51E1, OR51E2, OR51F1, OR51F2, OR51G1, OR51G2, OR51I1, OR51I2, OR51L1, OR51M1, OR51Q1, OR51S1, OR51T1, OR51V1, OR52A1, OR52A5, OR52B2, OR52B4, OR52B6, OR52D1, OR52E2, OR52E4, OR52E6, OR52E8, OR52H1, OR52I1, OR52I2, OR52J3, OR52K1, OR52K2, OR52L1, OR52M1, OR52N1, OR52N2, OR52N4, OR52N5, OR52R1, OR52W1, OR56A1, OR56A3, OR56A4, OR56A5, OR56B1, OR56B4, OR5A1, OR5A2, OR5AC2, OR5AK2, OR5AN1, OR5AP2, OR5AR1, OR5AS1, OR5AU1, OR5B12, OR5B17, OR5B2, OR5B21, OR5B3, OR5C1, OR5D13, OR5D14, OR5D16, OR5D18, OR5F1, OR5H1, OR5H14, OR5H15, OR5H2, OR5H6, OR5I1, OR5J2, OR5K1, OR5K2, OR5K3, OR5K4, OR5L1, OR5L2, OR5M1, OR5M10, OR5M11, OR5M3, OR5M8, OR5M9, OR5P2, OR5P3, OR5T1, OR5T2, OR5T3, OR5V1, OR5W2, OR6A2, OR6B1, OR6B2, OR6B3, OR6C1, OR6C2, OR6C3, OR6C4, OR6C6, OR6C65, OR6C68, OR6C70, OR6C74, OR6C75, OR6C76, OR6F1, OR6K2, OR6K3, OR6K6, OR6M1, OR6N1, OR6N2, OR6P1, OR6Q1, OR6S1, OR6T1, OR6V1, OR6X1, OR6Y1, OR7A10, OR7A17, OR7A5, OR7C1, OR7C2, OR7D2, OR7D4, OR7E24, OR7G1, OR7G2, OR7G3, OR8A1, OR8B12, OR8B2, OR8B3, OR8B4, OR8B8, OR8D1, OR8D2, OR8D4, OR8G1, OR8G5, OR8H1, OR8H2, OR8H3, OR8I2, OR8J1, OR8J3, OR8K1, OR8K3, OR8K5, OR8S1, OR8U1, OR8U3, OR8U8, OR9A2, OR9A4, OR9G1, OR9G4, OR9I1, OR9K2, OR9Q1, OR9Q2, OXER1, OXGR1, OXTR, P2RY1, P2RY10, P2RY11, P2RY12, P2RY13, P2RY14, P2RY2, P2RY4, P2RY6, PCNA, PITPNM3, POLR2A, PRLHR, PROKR1, PROKR2, PTAFR, PTGDR, PTGDR2, PTGER1, PTGER2, PTGER3, PTGER4, PTGFR, PTGIR, PTH1R, PTH2R, QRFPR, RGR, RHO, RPA3, RPL23A, RPL9, RRH, RXFP1, RXFP2, RXFP3, RXFP4, S1PR1, S1PR2, S1PR3, S1PR4, S1PR5, SCTR, SMO, SSTR1, SSTR2, SSTR3, SSTR4, SSTR5, SUCNR1, TAAR1, TAAR2, TAAR5, TAAR6, TAAR8, TAAR9, TACR1, TACR2, TACR3, TAS1R1, TAS1R2, TAS1R3, TAS2R1, TAS2R10, TAS2R13, TAS2R14, TAS2R16, TAS2R19, TAS2R20, TAS2R3, TAS2R30, TAS2R31, TAS2R38, TAS2R39, TAS2R4, TAS2R40, TAS2R41, TAS2R42, TAS2R43, TAS2R46, TAS2R5, TAS2R50, TAS2R60, TAS2R7, TAS2R8, TAS2R9, TBXA2R, TPRA1, TRHR, TSHR, TTF2, UTS2R, VIPR1, VIPR2, VN1R1, VN1R2, VN1R4, VN1R5, XCR1
